Paper: PMC11234204
Source: Rummagene, which extracts columns of genes from supplementary tables. Genes are given as human symbols even where the study used another organism, and not in the table's order.

Column: ijbsv20p3621.nxml-Table_1-Target
Genes (8): GSR, NCOA4, TMBIM4, FTL, GPX4, SLC7A11, HMOX1, ACSL4
